Paper: PMC5751287
Source: Rummagene, which extracts columns of genes from supplementary tables. Genes are given as human symbols even where the study used another organism, and not in the table's order.

Column: ijms-18-02685.nxml--Name
Caption: µL of QuantiTect® SYBR® Green PCR (Master Mix Qiagen GmbH, Hilden, Germany) and primers (**Table 2**)  Oligonucleotide sequences used for RT-qPCR analysisITGB8CNTN3ITGB1ADAM23CD9CD58LAMA2CD47BMP1CTNNA2RND3ROBO2ENTPD1PCDH7CYR61SEMA5AJUPRHOBAPPLAMB2SCARB2IGFBP7TGFBIPBGDACTB
Genes (25): APP RND3 RHOB ITGB8 ROBO2 TGFBI LAMB2 SCARB2 PCDH7 BMP1 ADAM23 ACTB JUP CD47 IGFBP7 CD9 LAMA2 ITGB1 CNTN3 SEMA5A CCN1 ENTPD1 CTNNA2 CD58 HMBS
